Gene lists read by software from the paper's tables and supplementary files (Rummagene). Names were converted to human gene symbols, whatever the organism studied; row order is not kept.

Genes (6): SENP7, GAPDH, AANAT, CDC25B, MARF1, GPR3
Column: ol-21-03-12442.nxml--Genes
Caption: and synthesized by Sangon Biotech Co., Ltd. The specific primer sequences are presented in **Table I**  Primer sequences of genes for reverse transcription-quantitative PCRMARF1SENP7AANATCDC25BGPR3GAPDH

Paper: PMC7816293
